Paper: PMC9637342
Source: Rummagene, which extracts columns of genes from supplementary tables. Genes are given as human symbols even where the study used another organism, and not in the table's order.

Column: ijnrd-15-309.nxml--Cytokines_Removal
Caption: **Table 2**  Cytokines Removal During Prolonged iHD and CVVHDFIL-4IL-2IL-6IL-8IL-10IL-17ATNFIFNMCP-1IP-10IL-12p70Free active TGF-B1IL-1b
Genes (9): IL6 IL2 CXCL10 IL4 IL17A IL10 IFNA1 CCL2 TNF
